Paper: PMC10545798
Gene lists read by software from the paper's tables and supplementary files (Rummagene). Names were converted to human gene symbols, whatever the organism studied; row order is not kept.

Column: 12276_2023_Article_1079.nxml--Drug
Caption: have examined the potential therapeutic efficacy of targeting cholesterol metabolism in cancer therapy (Table **2**)  Targeting cholesterol metabolism for cancer therapyStatinsHMGCRFDPSOSCSQLEU18666ANPC1NPC-1L1CETPLXRAvasimibe
Genes (6): CETP FDPS LSS SQLE HMGCR NPC1
